Paper: PMC4609254
Gene lists read by software from the paper's tables and supplementary files (Rummagene). Names were converted to human gene symbols, whatever the organism studied; row order is not kept.

Column: v1.xml-Table_1-Gene
Genes (17): AGBL1 AMER1 APC DPP9 EMC2 HOXD10 KIF13A KIF7 KRAS MASP1 MS4A2 NUP133 PARL PDS5B SETD2 TP53 VCL
